Paper: PMC9528698 (part 33 of 51)
Source: Rummagene, which extracts columns of genes from supplementary tables. Genes are given as human symbols even where the study used another organism, and not in the table's order.

Column: NIHMS1835045-supplement-Supp_table_20_2.xlsx-PKP2_control-Gene
Genes (551): A2M, AASS, ABCA5, ABCB11, ABI3BP, ABLIM1, ACSL1, ADAMTS5, ADCY2, ADGRD1, ADGRF3, ADIPOR2, ADRA1B, AFF1, AFF3, AGMO, AGPS, AGTR1, AJAP1, AKAP10, AKAP13, AKT3, ALDH6A1, AMY2B, ANK3, ANKRD28, ANTXR2, AOX1, APBB2, APOLD1, APPBP2, APPL2, ARHGAP10, ARHGAP18, ARHGAP20, ARHGAP21, ARHGAP24, ARHGAP26, ARHGEF26, ARHGEF7, ARID1B, ARL15, ARRDC2, ASAP1, ASAP2, ASCC1, ATF7IP, ATG10, ATG2B, ATOSA, ATP10A, ATP10D, ATP9A, AUH, BABAM2, BACH2, BCKDHB, BCL2, BMP2, BMP4, BNIP3L, BTBD8, BTG2, C1orf21, C5, CADPS2, CALCOCO2, CARMIL1, CCDC68, CCND3, CCSAP, CDC14A, CDC73, CDK13, CDK14, CDK19, CELF2, CENPE, CEP290, CEP350, CERS6, CFH, CHST7, CLASP1, CLMN, CNBD1, CNKSR2, CNNM2, CNOT6L, CNTRL, COL21A1, COL4A1, COL4A2, COL4A3, COL4A4, COLEC12, CPEB1, CRADD, CREBBP, CREBRF, CRPPA, CTDSPL, CTH, CTPS2, CTTNBP2, CYP4B1, DAAM2, DBT, DCBLD2, DDIT4, DDX60L, DENND1A, DENND4C, DENND6A, DGKE, DGKH, DNAAF9, DNAI3, DOCK11, DOCK5, DOCK9, DYNC1I1, DYNC2LI1, ECHDC2, ECT2L, EEF1A2, EEF2K, EFHD1, EFR3A, EGFR, EIF4E3, ELAPOR2, ELF1, ELP2, EMILIN3, ENGASE, ENOX2, EPB41L5, ERRFI1, ETV5, EVA1C, FAM117B, FAM135A, FAM13A, FAXDC2, FBXL20, FBXL3, FBXO38, FBXO42, FCHO2, FCHSD2, FGD4, FHIT, FIGN, FKBP5, FMNL2, FMR1, FNIP2, FOSB, FOXN3, FOXO1, FOXO3, FOXP1, GAB1, GANC, GATA6, GHR, GLIPR1L2, GLIS3, GLRX, GLUL, GNAI1, GNB5, GPHN, GPR137B, GRB10, GREB1, GULP1, HACE1, HBA2, HBB, HBP1, HEATR5B, HECA, HERPUD2, HIF3A, HLF, HMGCLL1, HS3ST1, HS3ST3B1, HS6ST2, HSD17B4, HTR4, ICA1L, IGF1R, IGF2R, IGFBP5, IL16, IL1RAPL1, IMMP2L, IMPA1, INPP4A, INPP5A, INSR, INTS6, IP6K2, IRAK3, IRS2, ISLR2, ITGB8, JAK1, JCAD, JMY, KALRN, KANK1, KAT6A, KAT6B, KCNT2, KCTD1, KCTD3, KCTD9, KDM3A, KIAA0825, KIDINS220, KIF13A, KIF13B, KIF27, KIF5C, KITLG, KIZ, KLF12, KLF15, KLF7, KLF8, KLF9, KLHL24, KLHL29, KRABD4, LAMA2, LAMA3, LAMB1, LHFPL6, LIFR, LIN7A, LMLN, LONRF2, LPAR1, LRBA, LRMDA, MAFB, MAGI2, MAMDC2, MAN1A1, MAP1B, MAP2, MAP2K6, MAP3K20, MAP3K3, MAPK8, MARCHF8, MARF1, MARK3, MASP1, MBNL1, MBNL3, MBOAT2, MBTD1, MCCC1, MED13L, MED23, MEOX2, MERTK, MFAP5, MIB1, MIGA1, MITF, MKLN1, MLLT3, MME, MOB3B, MRTFA, MTR, MTSS1, MTURN, MTUS1, MUSK, MXI1, MYO9A, N4BP2L1, NAALADL2, NAP1L1, NBEA, NCKAP5, NCKIPSD, NCOA2, NCOA3, NDUFAF6, NEDD4, NEGR1, NEK11, NEO1, NFKBIZ, NHS, NHSL1, NIBAN1, NIPBL, NNMT, NPAS3, NRXN3, NT5C2, NWD1, OGA, OGFRL1, OGT, OPHN1, OSBPL9, PAN3, PAPLN, PAPPA, PARD3, PARD3B, PCMTD1, PCSK6, PDCD4, PDE3B, PDK4, PDS5A, PDZD2, PDZRN4, PER1, PHF14, PHLDA1, PHLPP1, PIAS1, PID1, PIK3C3, PIK3CA, PIK3R1, PIP4K2A, PITPNM2, PIWIL4, PLEKHA2, PLSCR4, PLXDC2, PLXNA2, PNPLA7, POC1B, PODN, POU2F1, PPARG, PPIL6, PPM1B, PPP1CB, PPP6R3, PRDM8, PRELID2, PREX2, PRICKLE2, PRIMA1, PRIMPOL, PRKX, PRPS1, PRR16, PRTG, PTBP2, PTEN, PTGR3, PTPN13, PTPN4, PTPN9, PTPRG, PTPRM, PWWP3B, PXDNL, RAB11FIP3, RAB8B, RABEP1, RAD51B, RADIL, RAI2, RALGPS2, RAMP2, RANBP17, RANBP9, RAP1A, RAPGEF2, RAPGEF4, RASA2, RASAL2, RASSF4, RB1CC1, RBMS3, RBPMS, REPS1, RERE, RETREG3, RFNG, RFTN2, RGCC, RGS11, RHOBTB3, RIMKLB, RMND5A, RND3, RNF115, RNF144A, RNF146, RNF217, RNPC3, ROR1, RORA, RPS6KA2, RUFY3, SAMHD1, SCAF8, SCN7A, SDK1, SENP2, SESN1, SESN3, SEZ6L, SH3RF3, SHISA6, SIRT1, SLC10A6, SLC22A15, SLC25A18, SLC25A27, SLC35D2, SLC44A1, SLC49A4, SLC7A8, SLC9A7, SLITRK4, SMCHD1, SMYD3, SNCAIP, SORBS1, SORCS1, SORT1, SOS2, SOX13, SOX5, SP4, SPATA18, SPATA6, SPINK13, SPOPL, SPPL3, SPRED2, SPSB1, SRGAP1, SRGAP2, SSH2, SSX2IP, STIM1, STK17B, STK24, STK38, STK39, SULF1, SUPT3H, SUSD4, SWT1, SYBU, SYNE1, SYNPO2, SYTL4, TACC1, TAF4B, TASOR, TATDN1, TBC1D1, TBC1D15, TBC1D23, TBC1D9, TCF12, TCP11L2, TESPA1, TFDP2, TGFB2, THSD4, TIAM1, TIPARP, TLK2, TLN2, TLR5, TM7SF3, TMEM131L, TMEM132C, TMEM144, TMEM204, TMEM50B, TMPRSS11A, TNIK, TNKS, TNRC6B, TPK1, TRIM22, TRIO, TRMT1L, TSC22D1, TSC22D3, TSHR, TUB, TXNIP, UACA, UBALD2, UBE2H, UBR2, UBR5, UGGT2, UHRF2, ULK1, USP24, USP40, USP53, USP54, UST, UTRN, VIT, WARS2, WASF2, WASF3, WDFY2, WDFY3, WDR19, WDR48, WEE1, WNK3, XG, XPO1, XPO7, YPEL1, YPEL2, ZBTB16, ZBTB20, ZBTB8A, ZC2HC1A, ZFAND5, ZFHX3, ZFP30, ZHX3, ZMAT1, ZNF235, ZNF280D, ZNF385D, ZNF438, ZNF516, ZNF615, ZNF782

Column: NIHMS1835045-supplement-Supp_table_20_2.xlsx-PVneg_control-Gene
Genes (254): ABCA3, ABI3BP, AFAP1L2, AFF1, AFF3, AGMO, AK5, ANK2, ANKRD10, ANKRD36C, ANKRD6, ANO1, ARHGAP10, ARHGAP18, ARHGAP22, ARHGEF26, ASAP2, ATP10A, ATP10D, ATP9A, ATXN1, BACH2, BLTP1, BMP5, BOC, C2CD5, CACHD1, CASK, CCDC7, CCND3, CEP112, CFH, CHRDL1, CLYBL, CNBD1, CNKSR2, COBLL1, COL14A1, COL21A1, COL8A1, COLEC12, COLGALT2, COMP, CPED1, CRACD, CRISPLD1, CRPPA, CSRNP3, CTDSPL, CYP19A1, DDAH1, DDX60L, DIP2C, DMTF1, DOCK9, DPYSL3, DST, DYNC2LI1, DYRK2, EDIL3, EEIG2, EIF4E3, ENOX2, EPHA3, ESR1, EXOC6, EXT1, FAM13A, FAM193A, FARP1, FAT4, FGD4, FGD5, FGF14, FLRT2, FMNL2, FMOD, FOSB, FOXN3, FOXO3, FOXP1, FREM1, GAB1, GATA6, GLI2, GLI3, GLIS1, GLYATL2, GRB10, GULP1, GYPA, HACE1, HAPLN1, HMCN1, HMGCLL1, HS3ST3A1, IFIH1, IL11, IL16, IL17RD, IRS2, ITGA1, ITGB8, KALRN, KAT2B, KCNAB1, KCNN3, KCNT2, KCTD3, KDM3A, KIF13A, KIF13B, KIRREL3, KLF12, KLF7, KLHL29, LAMB1, LDLRAD4, LGR5, LMO7, LRCH1, LRFN5, LRMDA, LTBP3, LZTS3, MACF1, MAGI2, MALRD1, MAP2, MAP3K4, MARCHF8, MASTL, MDFIC, MED13L, MEOX2, METTL25, MITF, MLLT3, MOXD1, MRPS31, MTUS1, MYEF2, MYO1D, MYO1E, NAP1L1, NBEA, NEO1, NFYA, NHS, NHSL1, NHSL2, NOX4, NRG3, NRK, NRXN3, NTM, OMD, OSBPL10, PAPLN, PARD3B, PBX3, PCOLCE2, PCSK6, PDE7B, PDZD2, PENK, PI16, PIGZ, PIK3CA, PITPNM2, PIWIL4, PLCB4, PLCE1, PLCG2, PLEKHH2, PLSCR4, PLXDC2, POSTN, PRAG1, PRELID2, PRKCE, PRKX, PRR16, PRTG, PTPN13, PTPN4, PTPN9, PTPRC, PTPRT, RAB40B, RAD51B, RAPGEF2, RAPGEF5, RGCC, RGL1, RNF217, ROBO1, ROR1, RUNX2, SAMD5, SAMD9L, SCUBE2, SEPTIN11, SERTAD2, SESN3, SEZ6L, SFRP4, SGIP1, SHROOM3, SHROOM4, SMOC2, SNCAIP, SORT1, SOX6, SPATA18, SPECC1, SPRED2, SSC5D, SSX2IP, STK39, SULF1, SVIL, SYNE1, SYNPO2, SYT17, TAFA5, TANC2, TENM4, TGFB2, THSD4, TIPARP, TM7SF3, TNS3, TOP6BL, TP63, TPD52L1, TRIO, TTC12, UACA, USP40, UTRN, VAV3, WNK2, XG, YTHDC1, ZC2HC1A, ZDHHC21, ZMAT1, ZNF280D, ZNF385D, ZNF516, ZNF532, ZNF704, ZNF736

Column: NIHMS1835045-supplement-Supp_table_20_2.xlsx-RBM20_control-Gene
Genes (380): ABCA3, ABCC9, ABI3BP, ABLIM1, ADRA1B, AFF1, AFF2, AFF3, AGMO, AGPS, AHNAK2, AICDA, AKAP13, AKT3, ANGPTL5, ANK2, ANKRD10, ANKRD28, ANKRD6, ANXA4, AOPEP, APBB2, ARGLU1, ARHGAP10, ARHGAP18, ARHGAP26, ARHGEF26, ARHGEF37, ARHGEF6, ARL15, ASAP2, ATOSA, ATP10D, ATP9A, ATXN1, AZIN2, BACH2, BAIAP2L2, BCL7A, BEND7, BMP4, BMP5, BNIP3L, BTBD8, CAB39L, CACHD1, CARMIL1, CCDC7, CCND3, CD81, CDK6, CENPC, CENPE, CEP112, CEP126, CEP350, CFH, CLIC3, CLIC6, CMKLR2, CNKSR2, CNOT6L, COBLL1, COL16A1, COL21A1, COL4A3, COL4A4, COL8A1, COLGALT2, COMP, CP, CPEB2, CRACD, CREBRF, CRPPA, CSRNP3, CTIF, CUL4B, CYP8B1, DACH1, DCBLD2, DENND1A, DENND4C, DENND5B, DMTF1, DOCK11, DOCK5, DOCK9, DOK6, DPYSL3, DST, DYNC2LI1, DYRK2, ECHDC2, EDIL3, EEF2K, EFR3A, ENDOD1, ENOX2, EPB41L4A, EPHA3, FAM111A, FAM117B, FAM13A, FAT4, FAXDC2, FBXL20, FBXO38, FBXO42, FCHO2, FCHSD2, FGD4, FGD5, FGF14, FGFR1OP2, FGL2, FHIT, FMNL2, FMOD, FOSB, FOXN3, FOXO3, FOXP1, FRY, FRZB, GAB1, GADD45A, GAREM1, GATA6, GLIS1, GLS, GLYATL2, GNAI1, GPCPD1, GPR137B, GPT2, GRB10, GSN, GULP1, HACE1, HAPLN1, HBA1, HBA2, HBB, HBP1, HEY1, HMCN1, ICA1L, IGF1R, IL16, IPMK, IQGAP2, IRAK3, IRS2, ITGA1, ITGB5, ITGB8, ITPR2, JAM2, JAM3, JMY, KALRN, KCNAB1, KCNT2, KCTD3, KCTD8, KDM3A, KIF13A, KIF13B, KIRREL3, KLF12, KLF2, KLF3, KLF7, KLHL24, KLHL29, KLRD1, LAMB2, LDLRAD4, LEFTY2, LENG8, LIMCH1, LIN7A, LRRC37B, LRRC4, LTBP2, LTBP3, LTC4S, LURAP1L, LZTS3, MAMDC2, MAP1B, MAP2, MAP3K5, MAP3K6, MBNL3, MCC, MCUB, MDFIC, MED13L, MEF2A, MEOX2, METTL25, MFAP4, MFAP5, MITF, MLLT3, MOB3B, MRPS31, MTURN, MTUS1, MUSK, MXI1, MXRA7, MYO1D, MYO1E, N4BP2L1, NCOA2, NDC80, NEO1, NFKBIZ, NHS, NIBAN1, NINJ2, NOX4, NPAS3, NREP, NRG3, NRXN3, NTN4, OGFRL1, OGT, OMD, OSBPL6, OTUD7A, PACSIN2, PAM, PAPLN, PAPSS1, PARD3B, PCMTD2, PCOLCE2, PCSK6, PDZRN4, PENK, PI16, PIGZ, PIK3CA, PIK3IP1, PIP4K2A, PIWIL4, PLAGL1, PLB1, PLCB4, PLCE1, PLEKHH2, PLS3, PLSCR4, PLXDC2, PLXNA2, PLXNC1, PNPLA7, POC1B, PPM1B, PPP1CB, PREX2, PRKCH, PRKX, PROCR, PRPS1, PRR16, PRSS23, PTPDC1, PTPN13, PTPN21, PTPN4, PTPRM, PWWP3B, RAB8B, RADIL, RALBP1, RAMP2, RANBP17, RANBP9, RAPGEF2, RETREG1, RFTN2, RGCC, RGL1, RGS11, RGS7BP, RHEBL1, RHOBTB1, RIMKLB, RIN2, RMND5A, RNF115, RNF217, RSRP1, SAMHD1, SCP2, SEMA3C, SEPTIN11, SESN1, SESN3, SETDB2, SEZ6L, SFRP4, SGIP1, SH3RF3, SHOC1, SHROOM3, SIPA1L2, SKIL, SLC10A6, SLC12A6, SLC22A15, SLC35E3, SLC44A1, SLC44A5, SLC46A3, SLN, SMAD9, SMC4, SMCHD1, SMIM14, SNCAIP, SNX7, SORBS1, SORT1, SOS2, SPATA6, SPINK13, SPRED2, SSX2IP, ST8SIA4, STK17B, STK38, STK39, SULF1, SYNE1, SYNPO2, TBCK, TCP11L2, TFDP2, TGFB2, TIPARP, TLCD4-RWDD3, TLR5, TM7SF3, TMEM132C, TNS3, TOP6BL, TPD52, TPD52L1, TPO, TRIO, TSC22D1, TSC22D3, TTC39B, TTLL7, UACA, UBALD2, UBE2E2, USP40, USP53, UTRN, WDFY3, WDR19, WDR48, WEE1, XG, XPO7, YPEL2, YPEL3, ZDHHC21, ZMAT1, ZNF385D, ZNF608, ZNF704

Column: NIHMS1835045-supplement-Supp_table_20_2.xlsx-TTN_control-Gene
Genes (428): ABCA3, ABHD2, ABLIM1, ACSF2, ADCY2, ADD3, ADRA1B, AFAP1L2, AFF1, AFF2, AFF3, AGMO, AICDA, AJAP1, AK5, AKT3, ANKRD28, ANKRD36C, ANO1, ANTXR2, ANXA4, ANXA5, AOPEP, APBB2, ARHGAP10, ARHGAP26, ARHGEF26, ARHGEF28, ARL15, ASAP1, ASAP2, ASPN, ATG10, ATL1, ATOSA, ATP10A, ATP10D, ATP9A, ATXN1, BACH2, BCL7A, BMAL1, BMP4, BMP5, BNIP3L, BTBD8, C14orf132, C5, CADPS2, CARMIL1, CCDC171, CCDC68, CCND3, CCNG2, CCSAP, CD55, CD81, CDH11, CEP112, CFH, CHN1, CHST7, CLASP1, CLMN, CNBD1, CNKSR2, CNOT6L, CNTN4, COBLL1, COL14A1, COL16A1, COL21A1, COL4A3, COL8A1, COLEC12, COLGALT2, COMP, CORIN, CPXM2, CRACD, CRBN, CREBRF, CRISPLD1, CRPPA, CSNK1G3, CSRNP3, CTDSPL, CTIF, CYP19A1, CYP8B1, DCBLD2, DCDC2C, DDX60L, DENND1A, DENND4C, DIP2C, DMTF1, DNAI3, DOCK11, DOCK5, DOCK9, DOK6, DPYSL3, DST, DYNC2LI1, DYRK2, ECHDC2, EDIL3, EEF1A2, EEF2K, EFHD1, EFR3A, ELAPOR2, ELF1, ENOX1, ENOX2, ERRFI1, ESR1, ESYT2, EVI5, EXT1, FAM117B, FAM13A, FAM174B, FAXDC2, FBXL20, FBXO42, FCHO2, FCHSD2, FGD4, FGD5, FGF14, FHIT, FIGN, FLRT2, FMNL2, FMOD, FNIP2, FOXN3, FOXO3, FOXP1, FRY, FRZB, GAB1, GATA6, GDF7, GHR, GLI3, GLIS1, GLYATL2, GNAI1, GNB5, GOLIM4, GPCPD1, GPM6B, GPR137B, GRB10, GSN, HAPLN1, HBA2, HBB, HBP1, HECA, HEG1, HMGCLL1, HS3ST1, HS3ST3A1, HTR4, ICA1L, IGF1R, IL16, IL17RD, IMPA1, INPP4A, INPP5A, IRAK3, IRS2, ITGA1, ITGB5, ITGB8, ITPR3, JCAD, JMY, KALRN, KATNAL1, KCNAB1, KCNMA1, KCNQ3, KCTD3, KDM3A, KIAA0586, KIF13A, KIF13B, KIF5C, KIRREL3, KLF12, KLF2, KLF7, KLF8, KLHL24, KLHL29, LAMA3, LAMB1, LDLRAD4, LENG8, LHFPL6, LIN7A, LRBA, LRRC17, LTBP2, LTBP3, LZTS3, MACF1, MAGI2, MAMDC2, MAP1B, MAP2, MB, MBNL3, MCUB, MED13L, MEF2A, MEOX2, METTL25, MFAP5, MISP3, MLLT3, MME, MOB3B, MTR, MTSS1, MTURN, MTUS1, MXI1, MXRA5, MYEF2, MYO1D, MYO1E, N4BP2L1, NAA11, NAALADL2, NAP1L1, NCKAP5, NCOA2, NDC80, NDE1, NDUFAF6, NEDD4, NEO1, NFATC2, NHS, NHSL1, NIBAN1, NOX4, NPAS3, NPPB, NRG3, NRXN3, NTM, NUBPL, NUMBL, NWD1, OGA, OGFRL1, OGT, OMD, OSBPL6, PAM, PAPLN, PAPSS1, PARD3B, PC, PCMTD2, PCOLCE2, PCSK6, PDZD2, PDZRN4, PEAK1, PENK, PHACTR1, PI16, PIGZ, PIK3C3, PIK3CA, PIK3IP1, PIK3R1, PIP4K2A, PIWIL4, PLAGL1, PLEKHA1, PLEKHH2, PLSCR4, PLXDC2, PLXNA2, PNMA2, PNPLA7, POC1B, POLA1, POSTN, PPM1B, PPP1CB, PRELID2, PREX2, PRICKLE2, PRIMPOL, PRKCE, PRKX, PRR16, PRTG, PTCH1, PTPDC1, PTPN13, PTPN9, PTPRM, RAB8B, RAD51B, RADIL, RAI2, RALBP1, RAMP2, RANBP17, RAPGEF2, RASA2, REPS1, RETREG1, RETREG3, RGCC, RGS11, RHOBTB3, RIMKLB, RIMS1, RMDN2, RMND5A, RNF115, RNF144A, RNF217, ROR1, RPS6KA6, SAMD5, SCUBE2, SEPTIN11, SESN1, SESN3, SEZ6L, SFRP4, SGIP1, SH3RF3, SHISA6, SHOC1, SHROOM3, SHROOM4, SIPA1L1, SLC10A6, SLC22A15, SLC25A45, SLC41A2, SLC46A3, SMAD2, SMAD7, SMAD9, SNCAIP, SNX30, SNX7, SOCS2, SORBS1, SORT1, SOS2, SPRED2, SPSB1, SRGAP2, SSX2IP, ST8SIA4, STK17B, STK38, STK39, STON2, SULF1, SUSD4, SYNE1, SYNPO2, SYT17, TATDN1, TBC1D1, TBX15, TCP11L2, TENM4, TGFB2, THBS4, THSD4, TIPARP, TIPE3, TLCD4-RWDD3, TM7SF3, TMEM131L, TMEM132C, TMEM50B, TOP6BL, TP53INP1, TPD52L1, TPK1, TRIO, TSC22D1, TTC12, TTC39B, TTLL7, UACA, UBALD2, ULK1, USP53, USP54, UST, UTRN, WASF2, WDFY2, WEE1, XG, YPEL1, ZDHHC21, ZFHX3, ZMAT1, ZNF235, ZNF292, ZNF385D, ZNF438, ZNF471, ZNF704, ZNF793, ZNF844

Column: NIHMS1835045-supplement-Supp_table_52_16.xlsx-control_PKP2-Gene
Genes (5): CIT, COL19A1, GTSE1, PDE3A, TPX2

Column: NIHMS1835045-supplement-Supp_table_58_4.xlsx-LMNA_control-Gene
Genes (21): ARHGAP10, ARL15, CFH, CNTN4, COL19A1, DGKB, FRAS1, HS3ST2, HS3ST4, KALRN, MOB3B, MTSS1, OGFRL1, PDZRN4, RASGEF1B, SHROOM3, SLC26A3, STK17B, SUSD4, TMEM50B, ZFAND5

Column: NIHMS1835045-supplement-Supp_table_58_4.xlsx-PKP2_control-Gene
Genes (117): ADIPOR2, AGMO, AKT3, ANK2, ANKRD33B, ARAP2, ARHGAP10, ARHGAP26, ARL15, ARRDC3, BICC1, BIRC3, BMP4, BTG2, CAB39L, CFH, CLEC9A, CLMN, CSGALNACT1, CTDSPL, DDIT4, DGKG, ELAPOR2, ENOX2, EZR, FAM135B, FGD4, FKBP5, FOXO1, FOXO3, GLUL, GOLGA7B, GRB10, HS3ST2, HS3ST4, IFNGR2, IGFBP3, IKZF2, IL1RAPL2, IRAK3, IRS2, JHY, KANK1, KAT2B, KCNB2, KCNT2, KCTD1, KCTD3, KIAA1217, KIF13B, KIF23, KLF12, KLF15, LAMA3, LINGO1, LONRF1, LRRC1, MAMDC2, MED13L, MOB3B, MT1E, MT2A, MXI1, MYO1E, NCAM1, NDUFAF6, NFATC2, NIBAN1, NLGN4Y, NPNT, OGFRL1, P3H2, PARD3, PDK4, PDZD2, PHACTR4, PHYHD1, PIK3R1, PLCB1, PPM1B, PRELID2, PRKX, PRR16, PTPN13, PTPRG, PTPRJ, RALGPS2, REPS1, RGCC, RHAG, RHOB, SDK1, SESN1, SEZ6L, SH3RF3, SIPA1L1, SLC5A7, SPRED2, SPSB1, SSX2IP, STK17B, TAMM41, TDRD9, TFDP2, TIPARP, TMEM132B, TMEM132C, TMEM50B, TRIO, TSC22D3, TSPAN5, USP53, XKR6, ZBTB16, ZFAND5, ZNF536, ZNF652

Column: NIHMS1835045-supplement-Supp_table_58_4.xlsx-PVneg_control-Gene
Genes (50): AFF3, AGMO, ANO2, ARL15, AUTS2, BICC1, CADPS2, CARMIL1, CLIC6, COL8A1, CSRNP3, CTIF, DAPK1, EDIL3, ELOVL4, EPHA3, EXT1, FGF14, FREM1, HS3ST2, KALRN, KCNQ3, KCNT2, KLF12, L3MBTL4, LDLRAD4, MEOX2, MYO1D, NOX4, NRG3, PAM, PCOLCE2, PCSK6, PDCD2L, PDGFD, PLXNA2, POSTN, PRR16, RAMP3, SEZ6L, SGIP1, SHROOM3, SMOC2, SPSB1, SULF1, SYNPO2, TLL2, TMEM144, XYLT1, ZBTB16

Column: NIHMS1835045-supplement-Supp_table_58_4.xlsx-RBM20_control-Gene
Genes (26): AFF3, CFH, EDIL3, FAT4, FOS, GSN, IL1RAPL2, KCNT2, LAMA3, LDLRAD4, LTBP2, NOX4, PCOLCE2, PDK4, PI16, PLCB4, PLEKHH2, PLXDC2, PRELP, SGIP1, SLC10A6, SNCAIP, SNED1, SULF1, TSC22D3, UACA

Column: NIHMS1835045-supplement-Supp_table_58_4.xlsx-TTN_control-Gene
Genes (98): ABI3BP, ADAMTS5, AFF3, ARHGAP10, ARL15, ARL17B, ATP10A, ATP10D, BICC1, BTBD8, CADPS2, CARMIL1, CFH, CLSTN2, CMKLR2, COL8A1, COLGALT2, CSGALNACT1, CYP1B1, CYP4B1, DAPK1, DOCK9, DPYSL3, ECHDC2, EDIL3, EEF2K, EFHD1, ELAPOR2, ENOX2, EXT1, FAM135B, FGD4, FGF14, FREM1, GALR1, GNB5, GPI, GRB10, GRID2, GSN, HMGCLL1, HS3ST2, KALRN, KCNT2, KIF13B, KLF12, KLF7, LAMA3, LDLRAD4, LHFPL6, MAMDC2, MED13L, MEOX2, MFAP5, MTSS1, MTUS1, MYO1D, MYO1E, NFATC2, NIBAN1, NOX4, NPAS3, OGFRL1, PCOLCE2, PCSK6, PDGFD, PDZD2, PI16, PLEKHH2, PLXDC2, PLXNA2, PODN, POSTN, PRKX, PRR16, PTPRG, PTPRT, RAMP2, SGIP1, SHISA6, SHROOM3, SLC41A2, SNCAIP, SPRED2, STK17B, STON2, SULF1, SYNPO2, THSD4, TMEM132B, TMEM132C, TSC22D3, UAP1, USP53, XYLT1, ZBTB16, ZNF385D, ZNF407

Column: NIHMS1835045-supplement-Supp_table_48.xlsx-control_LMNA-Gene
Genes (30): A2M, ABCC9, AGBL5, AGT, APOD, C7, CFD, COL1A2, FHL2, FN1, G0S2, GPSM2, GUCY1A2, HIGD1B, INSYN2B, KIFC3, MGP, MGST1, MRM2, MT-CO1, MT-CYB, MT-ND1, MT-ND3, MT-ND6, NAT9, PKD2L2, SLC24A1, SLC38A2, SPDYE5, ZNF521

Column: NIHMS1835045-supplement-Supp_table_48.xlsx-control_PKP2-Gene
Genes (39): ABCG1, AGBL5, C8orf33, CMYA5, FGF12, FHL2, FHOD3, G0S2, H1-3, H4C3, KIN, KLHL31, LIAT1, MAGI2, MRM2, MT-ATP6, MT-CO2, MT-ND1, MT-ND3, MYH11, MYH6, NOCT, NPPB, NR1H3, PALMD, PDZK1, PGP, PLA2G2A, PLBD1, RCAN2, RHD, SLC24A1, SLC8A1, SORBS2, SPAG6, SPRED1, TOX2, ZNF107, ZNF521

Column: NIHMS1835045-supplement-Supp_table_48.xlsx-control_PVneg-Gene
Genes (37): ACTN2, AGBL5, ANKRD2, ATF5, BCO2, C14orf180, CACNB2, CDH13, CDH2, CKMT2, CLNK, DMD, FGF12, FHL2, GREB1L, IRGM, KLHL31, MLIP, MPP3, MT-ATP6, MT-CO1, MT-CO2, MT-ND3, MYBPC3, MYH6, MYPN, NEBL, NEXN, NR1D2, PEBP4, PRDM16, RHD, RYR2, SLC24A1, SORBS2, TNNT2, VSTM2L

Column: NIHMS1835045-supplement-Supp_table_48.xlsx-control_RBM20-Gene
Genes (11): ANKRD2, FGF12, FHIP1A, FHL2, KIFC3, MRM2, MT-ATP6, MT-ND3, MT-ND4, NR6A1, SLC8A1

Column: NIHMS1835045-supplement-Supp_table_48.xlsx-control_TTN-Gene
Genes (12): APOD, C7, CCL2, CFD, DCC, FN1, PLA2G2A, RASSF8, RTN4RL1, SERPINE1, SLC38A2, SPARCL1

Column: NIHMS1835045-supplement-Supp_table_35_11.xlsx-LMNA_control-Gene
Genes (102): ADGRG7, AKAP12, AKT3, ANXA3, ARHGAP26, ARRDC2, ATP10A, ATRNL1, BAIAP2, BCO2, BMP6, BMX, BTG2, C3orf62, CARMIL1, CCN2, CDH13, CFH, CHST3, CHST7, COL8A1, CPPED1, CPSF4, CSRNP1, DDAH1, DNAJC15, EDN1, EGR1, ELL2, ELN, EMP1, ERI2, EXT1, EZR, FBLIM1, FGD4, FKBP5, FOS, FOSB, FRAS1, GALNT10, GAS2L1, GLIS3, IER2, IGF1R, ITGA5, ITPKC, ITSN1, JADE1, JUNB, KCNT2, KCTD8, LAMB1, MAMDC2, MAP2, MCL1, MT1E, MT2A, MTUS2, MYADM, MYO10, NFATC1, NPPB, NR4A1, NRG1, PDE4B, PDZRN3, PELI2, PIK3C2A, PIWIL4, PKHD1L1, PLCXD3, PPM1H, PPP1CB, PRSS23, PTPN1, PTPN14, PWWP3B, RAB11FIP3, RGL3, RNF115, SCGN, SDC2, SERPINE1, SGK1, SH3RF1, SIK2, SIPA1L1, SLC1A1, SLC22A23, SLC7A2, SPDYA, SPSB1, SVEP1, TAMALIN, TIMP3, TM6SF1, TMEM132C, TMEM150A, TRABD2B, VCL, ZBTB16

Column: NIHMS1835045-supplement-Supp_table_35_11.xlsx-PKP2_control-Gene
Genes (152): ACSM3, AKAP12, AKT3, ANK3, ANKRD44, ANKS1A, ANXA1, ANXA3, ARHGAP24, ARRDC2, ASH2L, ATP10A, ATRNL1, B4GALT1, BAIAP2, BAMBI, BCO2, BICC1, BMP6, BMX, BRINP1, CARMIL1, CCN1, CCN2, CCND3, CDH13, CELA1, CERS6, COL25A1, CPPED1, CREB5, CRIM1, CSRNP1, CXCL1, CXCL2, CXCL3, CYP7B1, DDAH1, DDX3Y, DERA, DGKI, DOCK5, DUSP6, EDN1, EGR1, ENOX1, ENPP1, FAM13C, FBXO42, FGD4, FKBP5, FLVCR2, FMO3, FOS, FOSB, FRAS1, GADD45B, GLIS3, GNAI1, HLF, HS3ST2, IER2, IGF1R, IL18, ITPRIP, ITSN1, JADE3, JDP2, KCNT2, KLF6, LAMB1, LAYN, LRP1B, LRRC4C, LSAMP, MROH9, MT1E, MT2A, MTUS1, MTUS2, MYO10, NALF1, NCKAP5, NFATC2, NFKBIA, NFKBIZ, NR4A1, NRG1, NRP2, PAPPA, PDCD4, PDK4, PDZRN3, PKIB, PLCXD3, POSTN, PPM1H, PPP1CB, PRKAR2B, PTGS2, PWWP3B, RFTN2, RFX4, RHOB, RIPOR2, RND3, SCGN, SDC2, SDK1, SEC14L1, SELE, SEMA4A, SEMA5A, SERPINE1, SGK1, SH3RF1, SHROOM3, SLC22A23, SLC41A2, SLC7A2, SLIT3, SMAP2, SNCAIP, SNTB1, SOCS2, SPDYA, SPSB1, SRGN, SVEP1, SYT9, TEAD1, THSD4, TIMP3, TIPARP, TMEM132C, TNFAIP3, TNFRSF10B, TNR, TP63, TRABD2B, TSC22D3, TSHZ2, TTLL6, UPP2, UTY, VAT1L, VAV3, VCAM1, VCAN, ZBTB16, ZFAND5, ZFP36

Column: NIHMS1835045-supplement-Supp_table_35_11.xlsx-PVneg_control-Gene
Genes (6): AKAP12, ATP10A, CSMD1, INO80D, SLC27A6, SLC30A10

Column: NIHMS1835045-supplement-Supp_table_35_11.xlsx-RBM20_control-Gene
Genes (100): ACKR1, ADM, AKAP12, ANXA1, ANXA3, ARK2C, ATP10A, ATP13A4, BTG2, CACHD1, CCN1, CCN2, CFAP96, COL25A1, CPAMD8, CSRNP1, DDAH1, DDX3Y, DUSP2, DUSP6, EBF3, EDN1, EFEMP1, EGR1, EMP1, ERCC1, FGD4, FKBP5, FMO2, FOS, FOSB, FRAS1, FRMPD4, GADD45B, GALNT15, HES1, HLA-DMA, IGF1R, ITGA5, ITPRIP, KALRN, KCNT2, LIFR, LMCD1, LMNA, LNX1, LYST, MAN2B1, MAP2, MCL1, MCTP1, MEOX2, MROH9, MT1E, MT1M, MT2A, MTUS2, MYADM, NFATC1, NFATC2, NID1, NPHS1, NPIPA8, NPPB, NR4A1, NR4A2, NRG1, NRP2, NUSAP1, PDCD4, PDE2A, PDE4B, PDGFRL, PDK4, PELI2, PLCB4, PLCXD3, POFUT3, PPP1CB, PREX2, PRSS23, PTPRM, PWWP3B, RGCC, SEMA4A, SERPINE1, SGK1, SLC2A3, SLC7A2, SOCS2, SPDYA, TAMALIN, TIMP3, TPO, TSHZ2, UTY, VCAN, ZBTB16, ZFP36, ZNF385B

Column: NIHMS1835045-supplement-Supp_table_35_11.xlsx-TTN_control-Gene
Genes (133): ABLIM3, ADM, AKAP12, AKT3, ANKS1A, ANPEP, ANXA3, ARHGAP24, ARRDC2, ATOH8, ATP10A, BAIAP2, BTNL9, CA4, CA8, CCDC85A, CCND3, CD109, CD36, CDC42EP4, CDK14, CDK6, CDKN1C, CLIC5, CLMN, COL25A1, COL8A1, CORO2B, CPAMD8, CRACDL, CTDSPL, CTNNBIP1, CYP4B1, CYP4Z1, DEPTOR, DIPK2B, DNAJC15, DOC2B, DOCK9, DTNA, EGFR, ELN, EPAS1, EPB41L2, FGD4, FKBP5, FMO2, FNBP1L, FOS, GALNT15, GALNT18, GFOD1, GGT5, GLIS3, GRB10, HACD4, HPCAL1, IGF1R, IGFBP2, ITGA6, ITGBL1, ITPKC, KALRN, KCNB1, KLF12, LAMA2, LAMB1, LDLRAD4, LMBR1, LMCD1, LNX1, LPL, MAP2, MB, MCF2L, MCTP1, MEOX2, MGLL, MPPED2, MT2A, MTUS2, MYO10, NAV1, NAV2, NCALD, NCOA3, NDNF, NEURL1B, NOTCH4, NPPA, NPPB, NR4A1, NRG1, NUCB2, P2RY8, PARVB, PDE2A, PDZD2, PLXDC2, PPP1CB, PRAG1, PREX2, PTPRM, QRFPR, RASAL2, RGCC, RNF115, ROBO4, RPS6KA2, SEC14L1, SERPINE1, SGIP1, SHROOM1, SIPA1L1, SLC22A23, SMTN, SNTG2, SOCS2, SORBS2, SPRED2, SPSB1, SV2B, SYN3, TBCD, TIMP3, TMEM163, TNNT3, TNS1, TP63, TPO, TSHZ2, UNC13B, ZBTB16

Column: NIHMS1835045-supplement-Supp_table_51_15.xlsx-control_PVneg-Gene
Genes (5): ERN1, FGF12, FHL2, PZP, RYR2

Column: NIHMS1835045-supplement-Supp_table_27_11.xlsx-control_LMNA-Gene
Genes (195): ABCC9, ACE2, ADA, ADAMTS9, ADAP2, ADGRB3, ADIRF, AGT, AKR1C1, ANK1, APOD, AQP7, ARLN, ARPC3, ASAH1, ATP12A, ATP5MC2, BHLHE40, BMP5, BMX, BTG1, C3orf49, C7, CAV1, CBR1, CCL2, CD36, CD38, CD63, CD9, CDH20, CECR2, CFD, CHRD, CHRM3, CKM, CLNK, COL15A1, COX5B, COX6A2, COXFA4L2, CST3, CYC1, CYGB, CYP3A5, DACH1, DCBLD1, DCN, DDX18, DEMA1, DLC1, DUS3L, EDA, EGFLAM, ELANE, ENPEP, ENPP1, ESR2, ETS1, FABP4, FABP5, FAM178B, FGF1, FGF7, FOXP2, FRMD3, FXYD5, GABBR2, GCLM, GPAT2, GPX3, GRIN3A, GSN, GSTP1, H3-3B, HGF, HIC1, HIGD1B, HS3ST3B1, HSPB7, HTRA3, IFI27L2, IFITM3, IL36R, IMPA2, INSYN2A, ISCU, ITPRID1, JMJD8, KAZN, KCNJ8, LDLRAD3, LRP4, LRRN3, MAGED2, MEF2C, MFGE8, MGP, MKRN3, MRPS21, MT-CO1, MT-CYB, MT-ND1, MT-ND4, MYL3, MYO1B, NCAM2, NEB, NEURL1, NGF, NIT2, NOVA1, NRG3, NRGN, P3H2, PABPC1, PCDH17, PDE10A, PDE7B, PDGFRB, PDZD2, PGCKA1, PI15, PIP5K1B, PLA2G2A, PLN, PPARGC1B, PPIC, PPL, PRXL2A, PSMB6, PTP4A3, RAB26, RAD51B, RARRES1, RASL12, RFXAP, RGS5, RHOC, RIMS1, RIPOR3, RPL11, RPL22L1, RPL27A, RPLP0, RPS18, RPS28, RRP1, RTRAF, S100A11, S100A4, S100A6, SCARA5, SCGN, SCN4B, SELENBP1, SEPTIN6, SERPINE1, SH3BGRL3, SH3GL2, SHISA6, SHMT1, SLC25A4, SLC25A5, SLC25A6, SLC9A3, SNCG, SOCS5, SPDYE2, SRSF2, SRSF3, ST3GAL5, ST8SIA1, STEAP4, STPG2, TAGLN2, TBX2, TBX3, TCF21, TESC, TEX14, THBS4, THUMPD3, TIMM13, TIMP1, TINAGL1, TMED9, TMEFF2, TNNC1, TRIM9, TUBA1B, USP39, WDR45, XKR6, ZNF521

Column: NIHMS1835045-supplement-Supp_table_27_11.xlsx-control_PKP2-Gene
Genes (94): ADA, ADAM12, ADAMTS9, ADGRB3, APOD, ATP1A2, BHLHE40, BMP5, BMX, CCL2, CD36, CD38, CECR2, CENPO, CFD, CFL1, CHRM3, COXFA4L2, CPM, CPVL, CYGB, DACH1, DCBLD1, DDX21, DHX34, DOCK6, DRC2, EDA, EGFLAM, FAR2, FGF12, FGF7, FLT1, FNBP1L, FOXP2, FRMD3, GCNT2, GPRIN3, HES1, HGF, HIF1A, HIGD1B, IL1RAPL1, ISYNA1, ITPRID1, KAZN, KCNJ8, LRP4, MED22, MFGE8, MT-ATP6, MT-CO2, MT-ND2, MT1M, MYO1B, NCAM2, NDRG4, NOTCH3, OLFM2, PDE10A, PDE7B, PDGFRB, PDZD2, PIP5K1B, PKD2L2, PLA2G2A, PNKP, PNRC1, POR, PPARGC1B, PSMD7, PTH1R, RAB6B, RAD51B, RGL3, RGS5, RIMS1, RIPOR3, RPLP0, RPS25, SELENBP1, SH2D3C, SNCG, SOCS5, SPOCK1, STEAP4, TBX2, TESC, THBS4, TIMP1, TPBG, TRPA1, WDR83, ZNF521

Column: NIHMS1835045-supplement-Supp_table_27_11.xlsx-control_PVneg-Gene
Genes (40): ACTC1, ADAMTS9, ANKRD2, APOD, ATP1B3, CCL2, CD63, CFD, CIAO2B, CKMT2, COXFA4L2, CYC1, EPHX1, ERBB4, FGF12, GPAT2, HES1, HIGD1B, IFITM3, ITGA8, KAZN, LRP4, MFGE8, MLIP, MT-ATP6, MT-CO1, MT-ND4, NGF, PDE4D, PDK4, PI15, RIC3, RPLP0, RPS18, RYR2, SPDYE2, TIMP1, TNNC1, TOMM40, ZNF331

Column: NIHMS1835045-supplement-Supp_table_27_11.xlsx-control_RBM20-Gene
Genes (112): ABCC9, ACSM3, ADA, ADAMTS9, ADORA2B, ALDH1A3, ANGPT2, ANKRD2, APOD, APOE, ARHGAP42, ATP1B3, ATP5MG, ATP5PB, BCL10, CCDC102B, CCDC138, CCL2, CD38, CDH20, CECR2, CFD, CHRM2, CKM, COL27A1, COL5A3, COXFA4L2, CRISPLD2, CTSC, DENND2A, DLGAP3, DOCK6, DRC9, DSCAML1, EDA, EGFLAM, EPHX1, FAR2, FGF12, FMN2, FRMD3, GABBR2, GPAT2, GPX3, GRIN3A, HGF, HIGD1B, IFIT3, IL1R1, IL36R, KAZN, KCND2, KCNK17, KIAA0040, LRP4, MFGE8, MOCS1, MT-ATP6, MT-CO2, MT-CYB, MT-ND4, MYL6B, NCAM2, NDUFB3, NEMP2, NEURL1, NGF, NOVA1, NRG3, NTN1, OAF, OLFM2, ORAI2, PCBP3, PDE7B, PDGFRB, PDZD2, PI15, PNRC1, PPM1L, PTP4A3, RAN, RBFOX1, RIMS1, RIPOR3, RNF144A, RPLP0, SEPTIN9, SF3A1, SLC2A3, SMIM12, SPOCK1, SPRY1, ST3GAL5, STEAP4, SYT1, TAC4, TBX2, TEAD4, TGFBI, THBS4, THSD7B, TIMP1, TLL1, TM4SF1, TMEFF2, TNNC1, TTYH1, TXLNB, VASH1, YIPF5, ZNF521

Column: NIHMS1835045-supplement-Supp_table_27_11.xlsx-control_TTN-Gene
Genes (50): ADAMTS9, ADRA1A, APOD, C3, C5orf22, CCL2, CD38, CFD, COXFA4L2, DCBLD1, DCN, EDA, EGFLAM, EIF2S3, ENPEP, FABP4, FRMD3, GPAT2, GRIK1, GRIN3A, HIGD1B, IFI27L2, IFITM3, IMPA2, KAZN, MFGE8, NGF, NOVA1, PCBP3, PDZD2, PGCKA1, PI15, PIP5K1B, PLA2G2A, PPM1L, PTP4A3, RAB26, RIPOR3, RPLP0, RPS19, SPDYE2, SPRY2, SRPX, STEAP4, TBX2, THBS4, TIMP1, TINAGL1, TMEM165, ZNF521

Column: NIHMS1835045-supplement-Supp_table_35_7.xlsx-control_LMNA-Gene
Genes (137): A2M, ACE, ACTB, ADAMTS17, ADAMTS9, ADAMTSL1, ADAT2, ADCY5, ADGRB3, AIFM2, AP3M2, ARHGEF3, ATP13A3, ATP8A1, ATP8B4, BCL9, CACNB2, CCDC3, CCN1, CD200, CD34, CDH13, CHRM3, CHRNB4, COL15A1, COL19A1, COL1A1, COL3A1, COL6A3, CORIN, CPNE5, CRYBG3, CTSC, CXCL12, DGKI, DOCK8, DPYSL3, DSN1, DTNB, EBF1, EDNRA, EFR3B, ELFN1, EMCN, F13A1, FAM124A, FAM13C, FHOD3, FN1, FYB1, GABRR2, GBP3, GIMAP7, GINS3, GNAI1, GRXCR2, GSTM4, GXYLT2, H2BC21, HMCN1, HRH1, HSPB1, IFIT3, IL33, ISG15, ITPR1, ITPRID2, JAM2, KCNJ3, KDR, KIF26A, KIFC3, LAMA4, LAP3, LMCD1, LY96, MAGI1, MAN1C1, MECOM, MEF2C, MET, MOCOS, MYBPC3, MYCT1, MYH7B, MYL7, NEDD4L, NHP2, NLGN4Y, NLN, NRAP, NREP, PBLD, PBX2, PDE1C, PGCKA1, PLA2G2A, PLCL1, PLK2, PLN, POFUT3, PPP1R3B, PPP1R3C, PRICKLE2, PTPRC, RAMP3, RASGRP3, RBM47, RCC2, RELB, RERG, RFC3, RMI1, RYR2, SAT1, SLC38A2, SLC6A6, SLC9C1, SLFN12L, SPHKAP, ST8SIA4, STEAP1B, STXBP6, SYT1, TGFB2, TM4SF1, TMC1, TNC, TNFSF10, TSHZ2, TTC3, UBASH3B, UBE2J1, VEGFC, ZFP36, ZMAT3, ZNF608

Column: NIHMS1835045-supplement-Supp_table_35_7.xlsx-control_PKP2-Gene
Genes (120): A2M, ABHD17A, ADAMTS17, ADAMTS9, ADCY5, ADGRB3, ANK3, ARHGEF3, ATP13A3, BAHCC1, BICC1, BRD2, CACNA1C, CACNB2, CCDC141, CCDC3, CD200, CHRM2, CHRM3, CIAO3, CMYA5, COL15A1, COL18A1, COL19A1, COL1A1, COL3A1, CORIN, CPNE5, CRYBG3, CXCL12, DHX37, EBF1, EFR3B, EMCN, ESRRG, FAM43A, FHL2, FHOD3, FLI1, GABRR2, GATA4, GGACT, GIMAP7, GRXCR2, GXYLT2, H2AC6, H2BC21, HRH1, ISG15, ITPRID2, KDM2B, KDR, KIF26A, KLHL31, LAP3, LDB3, MAN1C1, MANBA, MEF2C, MEOX2, MYBBP1A, MYBPC3, MYH7B, MYL7, NFXL1, NOTCH3, NRAP, NREP, OBSCN, PBLD, PBX2, PDE10A, PDE1C, PDE3A, PHLDB2, PIK3R3, PLA2G2A, PLCL1, PLK2, PLN, PRICKLE2, PTP4A3, RAMP1, RAMP3, RASGRP3, RBM47, RCC2, RELB, RFC3, RRAD, RSL1D1, RYR2, SAT1, SF3B5, SGCD, SLC26A6, SLC45A4, SLC6A6, SLC9C1, SMIM10L1, SMIM20, SPHKAP, SPRED3, SREBF1, ST8SIA4, STXBP6, TET3, TGFB2, TMC1, TMEM178A, TNC, TNFRSF19, TNFSF10, TNNT2, TTN, UBE2J1, UNC5B, VEGFC, ZMIZ2, ZNF608

Column: NIHMS1835045-supplement-Supp_table_35_7.xlsx-control_PVneg-Gene
Genes (12): A2M, ADGRB3, ARHGEF3, ATP8B4, COL6A3, MYH6, PCDH7, PDE1C, PLA2G2A, POSTN, TNC, ZNF608

Column: NIHMS1835045-supplement-Supp_table_35_7.xlsx-control_RBM20-Gene
Genes (38): A2M, ARHGEF3, BHLHE40, BICC1, CCDC3, CDC7, CHRM2, CHRM3, CHRNB4, CLMB, COL15A1, COL1A1, CORIN, DHX37, EBF1, EFR3B, FAM13C, FAM43A, GABRR2, GSTM4, ISG15, KCNJ3, KDM2B, LY96, PDE1C, PLK2, POSTN, RASGRP3, RELB, SLC45A4, SLC5A4, SLC9C1, STXBP6, SYT1, TGFB2, TNC, VEGFC, ZNF608

Column: NIHMS1835045-supplement-Supp_table_35_7.xlsx-control_TTN-Gene
Genes (25): A2M, ARHGEF3, COL15A1, CPNE5, CXCL12, EFR3B, GINS3, GUCY1A2, IL33, KDR, MEF2C, PLK2, PSG8, PTPRC, RAMP3, RASGRP3, RBM47, RFC3, SLC9C1, STEAP1B, TM4SF1, TNC, UGCG, VEGFC, ZNF608
